Paper: PMC8334257
Source: Rummagene, which extracts columns of genes from supplementary tables. Genes are given as human symbols even where the study used another organism, and not in the table's order.

Column: MOL2-15-1995-s006.xlsx-RT-qPCR-Unnamed_1
Caption: 0.05 (determined with the Wilcoxon signed‐rank test). The primers used are described in Table **S2**  Table S2. Primer list  Click here for additional data file
Genes (39): HOXA1, HOXA10, HOXA11, HOXA13, HOXA2, HOXA3, HOXA4, HOXA5, HOXA6, HOXA7, HOXA9, HOXB1, HOXB13, HOXB2, HOXB3, HOXB4, HOXB5, HOXB7, HOXB8, HOXB9, HOXC10, HOXC11, HOXC12, HOXC13, HOXC4, HOXC5, HOXC6, HOXC8, HOXC9, HOXD1, HOXD10, HOXD11, HOXD13, HOXD3, HOXD4, HOXD8, HOXD9, PPIA, PRAC2

Column: MOL2-15-1995-s002.xlsx-Feuil1-Supplementary_Table_S3_HOX_gene_expression_levels_in_IDHwt_glioma_samples_compared_with_controls; MOL2-15-1995-s002.xlsx-Feuil1-p-values_U_test
Caption: 32 of the 37 coding and 12 of the 17 noncoding transcripts analyzed (Table **S3**)  Table S3. HOX gene expression levels in IDHwt glioma samples compared with controls  Click here for additional data file
Genes (40): HOXA1, HOXA10, HOXA11, HOXA13, HOXA2, HOXA3, HOXA4, HOXA5, HOXA6, HOXA7, HOXA9, HOXB1, HOXB13, HOXB2, HOXB3, HOXB4, HOXB5, HOXB6, HOXB7, HOXB8, HOXB9, HOXC10, HOXC11, HOXC12, HOXC13, HOXC4, HOXC5, HOXC6, HOXC8, HOXC9, HOXD1, HOXD10, HOXD11, HOXD12, HOXD13, HOXD3, HOXD4, HOXD8, HOXD9, PRAC2

Column: MOL2-15-1995-s007.xlsx-Feuil1-Supplementary_table_5_Correlation_between_CNV_and_expression_at_HOXA_cluster_genes
Caption: for the HOXA11 gene (r = 0.4) was not significant (Fig. 2B,C and Table **S5**)  Table S5. Correlation between CNV and gene expression at the HOXA cluster  Click here for additional data file
Genes (11): HOXA1, HOXA10, HOXA11, HOXA13, HOXA2, HOXA3, HOXA4, HOXA5, HOXA6, HOXA7, HOXA9
